Paper: PMC7724632
Source: Rummagene, which extracts columns of genes from supplementary tables. Genes are given as human symbols even where the study used another organism, and not in the table's order.

Column: NIHMS1649694-supplement-Table_S8.xlsx-raw_readcounts-gene; NIHMS1649694-supplement-Table_S8.xlsx-MAGeCK_LFC_and_enriched_gRNAs-id
Caption: and also per gene for each biological replicate through a standard pipeline (Figure S3B; **Table S8**)
Genes (1798): ADAMTS17 ADAMTS19 ADAR ADGRA1 ADNP ADNP2 AEBP2 AFF1 AFF3 AFF4 AHCTF1 AHDC1 AHR AIRE AKAP8 AKAP8L AKNA ALX1 ALX3 ALX4 ANAPC2 ANKZF1 AP5Z1 APTX AR ARGFX ARHGAP35 ARID2 ARID3A ARID5B ARNT ARNT2 ARX ASCL1 ASCL2 ASCL3 ASCL4 ASH1L ATF1 ATF2 ATF3 ATF4 ATF5 ATF6 ATF6B ATF7 ATMIN ATOH1 ATOH7 ATOH8 ATXN7 BACC1 BACH1 BACH2 BARHL1 BARHL2 BARX1 BARX2 BATF BATF2 BATF3 BAZ2A BAZ2B BBX BCL11A BCL11B BCL6 BCL6B BCLAF1 BDP1 BHLHA15 BHLHE23 BHLHE40 BHLHE41 BMAL1 BMAL2 BMP2 BNC1 BNC2 BOD1L1 BOLA1 BOLA3 BPNT1 BRD9 BRPF1 BSX CAMTA1 CAMTA2 CARHSP1 CASZ1 CBFB CBLL1 CBLL2 CBX2 CCDC71 CD36 CDC5L CDX1 CDX2 CDX4 CEBPA CEBPB CEBPE CEBPG CEBPZ CENPB CENPT CERS2 CERS3 CERS4 CERS5 CERS6 CHAMP1 CHD1 CHD2 CHD6 CHD7 CHD9 CHRAC1 CIC CIZ1 CLOCK COPS2 COPS3 COPS4 CPSF4 CPSF4L CPXCR1 CRAMP1 CREB1 CREB3 CREB3L1 CREB3L2 CREB3L3 CREB3L4 CREB5 CREBL2 CREBRF CREBZF CREM CRX CSDC2 CSDE1 CTCF CTCFL CUL1 CUL2 CUL3 CUL4A CUL4B CUL5 CUX1 CUX2 CXXC1 DACH1 DACH2 DBP DBX1 DBX2 DDIT3 DEAF1 DEK DEPDC1 DEPDC1B DEPDC4 DEPDC5 DEPDC7 DEPTOR DHX34 DHX57 DISP3 DLX1 DLX2 DLX3 DLX4 DLX5 DLX6 DMAP1 DMBX1 DMC1 DMRT1 DMRT2 DMRT3 DMRTA1 DMRTA2 DMRTB1 DMRTC2 DMTF1 DNAAF9 DNAJC1 DNAJC2 DNAJC21 DOT1L DPF1 DPF2 DPF3 DPRX DR1 DRAP1 DRGX DSP DUS3L DUSP12 DUXA DVL1 DVL2 DVL3 DZIP1 DZIP1L E2F1 E2F2 E2F3 E2F4 E2F5 E2F6 E2F7 E2F8 E4F1 EBF1 EBF3 EBF4 EDF1 EEA1 EGR1 EGR2 EGR3 EGR4 EHF EIF3K ELF1 ELF2 ELF3 ELF4 ELF5 ELK1 ELK3 ELK4 EMX1 EMX2 EN1 EN2 EOMES EP400 EPAS1 ERF ERG ESR1 ESR2 ESRRA ESRRB ESRRG ESX1 ETS1 ETS2 ETV1 ETV2 ETV3 ETV3L ETV4 ETV5 ETV6 ETV7 EVX1 EVX2 EWSR1 EXOC2 EZH1 EZH2 FAM170A FAM171B FARSA FARSB FBN1 FBXO41 FERD3L FEV FEZF1 FEZF2 FGD1 FIGLA FIZ1 FLI1 FMNL2 FOS FOSB FOSL1 FOSL2 FOXA1 FOXA2 FOXA3 FOXB1 FOXB2 FOXC1 FOXC2 FOXD2 FOXD3 FOXD4 FOXD4L1 FOXD4L3 FOXD4L5 FOXD4L6 FOXE1 FOXE3 FOXF1 FOXF2 FOXG1 FOXH1 FOXI1 FOXI2 FOXJ1 FOXJ2 FOXJ3 FOXK1 FOXK2 FOXL1 FOXL2 FOXM1 FOXN1 FOXN2 FOXN3 FOXN4 FOXO1 FOXO3 FOXO4 FOXO6 FOXP1 FOXP2 FOXP3 FOXP4 FOXQ1 FOXR1 FOXR2 FOXS1 GABPA GABPB1 GATA1 GATA2 GATA3 GATA4 GATA5 GATA6 GATAD1 GATAD2A GATAD2B GBX1 GBX2 GCM1 GCM2 GFI1 GFI1B GLI1 GLI2 GLI3 GLIS1 GLIS2 GLIS3 GMEB1 GMEB2 GON4L GPATCH8 GPR155 GRHL1 GRHL2 GRHL3 GRM6 GSC GSC2 GSX1 GSX2 GTF2E2 GTF2F1 GTF2F2 GTF2H2 GTF2IRD2 GTF2IRD2B GTF3A GZF1 H1-0 H1-1 H1-10 H1-2 H1-3 H1-4 H1-5 H1-6 H1-8 HAND1 HAND2 HBP1 HDX HELT HELZ HES1 HES2 HES3 HES4 HES5 HES6 HES7 HESX1 HEY1 HEY2 HEYL HHEX HIC1 HIC2 HIF1A HIF3A HINFP HIVEP1 HIVEP2 HIVEP3 HLA-DQB1 HLA-DQB2 HLF HLX HMBOX1 HMG20A HMG20B HMGA1 HMGA2 HMGB1 HMGB2 HMGB3 HMGB4 HMGXB4 HMX1 HMX2 HMX3 HNF1A HNF1B HNF4A HNF4G HOMEZ HOPX HOXA1 HOXA10 HOXA11 HOXA13 HOXA2 HOXA3 HOXA4 HOXA5 HOXA6 HOXA7 HOXA9 HOXB1 HOXB13 HOXB2 HOXB3 HOXB4 HOXB5 HOXB6 HOXB7 HOXB8 HOXB9 HOXC10 HOXC11 HOXC12 HOXC13 HOXC4 HOXC5 HOXC6 HOXC8 HOXC9 HOXD1 HOXD10 HOXD11 HOXD12 HOXD13 HOXD3 HOXD4 HOXD8 HOXD9 HP1BP3 HSF1 HSF2 HSF4 HSF5 ID1 ID2 ID3 ID4 IFI16 IKZF1 IKZF2 IKZF3 IKZF4 IKZF5 INF2 INSM1 INSM2 IQCN IRF1 IRF2 IRF3 IRF4 IRF5 IRF6 IRF7 IRF8 IRF9 IRX1 IRX2 IRX3 IRX4 IRX5 IRX6 ISL1 ISL2 ISX JAZF1 JDP2 JRKL JUN JUNB JUND KAT5 KAT6B KAT7 KAT8 KCMF1 KIN KLF1 KLF10 KLF11 KLF12 KLF13 KLF14 KLF15 KLF16 KLF17 KLF2 KLF3 KLF4 KLF5 KLF6 KLF7 KLF8 KLF9 KMT2A KMT2C KMT2D KNTC1 KRABD5 KRTAP5-1 KRTAP5-9 LARP1 LARP1B LARP4 LARP4B LARP6 LARP7 LBX1 LBX2 LCOR LCORL LEF1 LENG9 LEUTX LGR4 LHX1 LHX2 LHX3 LHX4 LHX5 LHX6 LHX8 LHX9 LIN28A LIN28B LMX1A LMX1B LYL1 MACF1 MAEL MAF MAFA MAFB MAFF MAFG MAFK MATR3 MAX MAZ MBD1 MBD2 MBD3 MBD4 MBNL1 MBNL2 MBNL3 MECOM MECP2 MEF2A MEF2B MEF2C MEF2D MEIS1 MEIS2 MEIS3 MEOX1 MEOX2 MESP1 MESP2 MET MGA MGMT MIDEAS MIER1 MIER2 MIER3 MINK1 MIS18BP1 MITF MIXL1 MKRN1 MKRN2 MKRN3 MKX MLLT1 MLLT3 MLX MLXIP MLXIPL MNT MNX1 MRPL28 MRRF MSC MSGN1 MST1R MSX1 MSX2 MTA1 MTA2 MTA3 MTF1 MXD1 MXD3 MXD4 MXI1 MYB MYBL1 MYBL2 MYC MYCL MYCN MYF5 MYF6 MYNN MYOD1 MYOG MYRF MYSM1 MYT1 MYT1L MZF1 NANOG NCOA1 NCOA2 NCOA3 NCOR1 NCOR2 NEUROD1 NEUROD2 NEUROD4 NEUROD6 NEUROG1 NEUROG2 NEUROG3 NFAT5 NFATC1 NFATC2 NFATC3 NFATC4 NFE2 NFE2L1 NFE2L2 NFE2L3 NFIA NFIB NFIC NFIL3 NFIX NFKB1 NFKB2 NFRKB NFX1 NFXL1 NFYA NFYB NFYC NHLH1 NHLH2 NKRF NKX2-1 NKX2-2 NKX2-3 NKX2-4 NKX2-5 NKX2-6 NKX2-8 NKX3-1 NKX3-2 NKX6-1 NKX6-2 NKX6-3 NOBOX NOC3L NOC4L NOTO NPAS1 NPAS2 NPAS3 NPAS4 NR0B1 NR0B2 NR1D1 NR1D2 NR1H2 NR1H3 NR1H4 NR1I2 NR1I3 NR2C1 NR2C2 NR2E1 NR2E3 NR2F1 NR2F2 NR2F6 NR3C1 NR3C2 NR4A1 NR4A2 NR4A3 NR5A1 NR5A2 NR6A1 NRF1 NRK NRL NSD2 NUFIP1 NUP42 OLIG1 OLIG2 OLIG3 ONECUT1 ONECUT2 ONECUT3 OSR1 OSR2 OTOP3 OTP OTX1 OTX2 OVOL1 OVOL2 PARP12 PATZ1 PAWR PAX1 PAX2 PAX3 PAX4 PAX5 PAX6 PAX7 PAX8 PAX9 PBRM1 PBX1 PBX2 PBX3 PBX4 PCGF6 PCSK6 PDS5B PDX1 PGR PHB2 PHF20 PHF21A PHOX2A PHOX2B PIKFYVE PITX1 PITX2 PITX3 PKHD1 PKHD1L1 PKNOX1 PKNOX2 PLAG1 PLAGL1 PLAGL2 PLEK PLEK2 PLEKHA4 PLXNA1 PLXNA2 PLXNA3 PLXNA4 PLXNB1 PLXNB2 PLXNB3 PLXNC1 PLXND1 PMS1 POGK POGZ POLE3 POLE4 POLR2L POU1F1 POU2F1 POU2F2 POU2F3 POU3F1 POU3F2 POU3F4 POU4F1 POU4F2 POU4F3 POU5F1 POU6F1 POU6F2 PPARA PPARD PPARG PPP1R10 PPP1R13L PPP2R3B PRB3 PRB4 PRDM1 PRDM10 PRDM12 PRDM13 PRDM14 PRDM15 PRDM16 PRDM2 PRDM4 PRDM5 PRDM6 PRDM7 PRDM8 PRDM9 PREB PREX2 PRMT3 PROP1 PROX1 PROX2 PRR12 PRR3 PRRX1 PRRX2 PSMD11 PSMD12 PTF1A RAD51 RAG1 RAPGEF3 RAPGEF4 RAPGEF5 RARA RARB RARG RAX RAX2 RBAK RBM10 RBM20 RBM22 RBM26 RBM27 RBM5 RBM6 RBPJ RBPJL RBSN RC3H1 RC3H2 RCOR1 RCOR2 RCOR3 REL RELA RELB RELL2 REPIN1 RERE REST RFX1 RFX2 RFX3 RFX4 RFX5 RFX6 RFX7 RFXANK RGS11 RGS6 RGS7 RGS9 RHOXF1 RHOXF2 RHOXF2B RIOK2 RLF RNASE2 RNF113A RNF113B RNF114 RNF125 RNF138 RNF166 RNF213 RORA RORB RORC RPA2 RPA4 RREB1 RUNX1 RUNX2 RUNX3 RXRA RXRB RXRG SALL1 SALL2 SALL3 SALL4 SATB1 SATB2 SCAPER SCML4 SCRT1 SCRT2 SEBOX SEMA4A SETBP1 SETDB1 SETDB2 SF3A2 SF3A3 SHOX SHOX2 SHPRH SIM1 SIM2 SIX1 SIX2 SIX3 SIX4 SIX5 SIX6 SKI SKIDA1 SKIL SKOR1 SLC22A4 SLC2A4RG SLC30A9 SLC39A10 SLC4A10 SMAD1 SMAD2 SMAD3 SMAD4 SMAD5 SMAD6 SMAD7 SMAD9 SMARCA1 SMARCA5 SMARCC1 SMARCC2 SMARCE1 SNAI1 SNAI2 SNAI3 SNAPC4 SOHLH1 SOHLH2 SORBS2 SOX1 SOX10 SOX11 SOX12 SOX13 SOX14 SOX15 SOX17 SOX18 SOX2 SOX21 SOX3 SOX30 SOX4 SOX5 SOX6 SOX7 SOX8 SOX9 SP1 SP100 SP110 SP140 SP2 SP3 SP4 SP5 SP6 SP7 SP8 SPDEF SPI1 SPIB SPIC SRCAP SREBF1 SREBF2 SRF SRY SSB SSH1 SSH2 SSH3 SSRP1 ST18 STAT1 STAT2 STAT3 STAT4 STAT5A STAT5B STAT6 SUZ12 TADA2A TAL1 TAL2 TAX1BP1 TBR1 TBX1 TBX10 TBX15 TBX18 TBX19 TBX2 TBX20 TBX21 TBX22 TBX3 TBX4 TBX5 TBX6 TBXT TCEAL8 TCF12 TCF15 TCF19 TCF20 TCF21 TCF23 TCF24 TCF25 TCF3 TCF4 TCF7 TCF7L1 TCF7L2 TCFL5 TEAD1 TEAD2 TEAD3 TEAD4 TEF TERB1 TERF1 TERF2 TERF2IP TFAM TFAP2A TFAP2B TFAP2C TFAP2D TFAP2E TFAP4 TFCP2 TFCP2L1 TFDP1 TFDP2 TFDP3 TFE3 TFEB TFEC TGIF1 TGIF2 TGIF2LX TGIF2LY THAP1 THAP10 THAP11 THAP12 THAP2 THAP3 THAP4 THAP5 THAP6 THAP7 THAP8 THAP9 THRA THRB TIGD2 TIGD3 TIGD4 TIGD5 TIGD6 TIGD7 TIPARP TLX1 TLX2 TLX3 TOE1 TOX TOX2 TOX3 TOX4 TP53 TP63 TP73 TPRX1 TRAFD1 TRERF1 TRIM23 TRIM3 TRIM32 TRIT1 TRMT1 TRMT1L TRPS1 TSC22D1 TSC22D2 TSC22D3 TSC22D4 TSHZ1 TSHZ2 TSHZ3 TTF1 TUB TUT1 TUT4 TUT7 TWIST1 U2AF1 U2AF1L4 UBE2K UBP1 UBR4 UBTF UNCX UNK UNKL USF1 USF2 USF3 USP39 VAX1 VAX2 VDR VENTX VEZF1 VPS72 VSX1 VSX2 WDHD1 WIZ WNT8B WT1 XBP1 XPA YBX1 YBX2 YBX3 YEATS2 YEATS4 YOD1 YY1 YY2 ZBED1 ZBED2 ZBED3 ZBED4 ZBP1 ZBTB1 ZBTB10 ZBTB11 ZBTB12 ZBTB14 ZBTB16 ZBTB17 ZBTB18 ZBTB2 ZBTB20 ZBTB21 ZBTB22 ZBTB24 ZBTB25 ZBTB26 ZBTB3 ZBTB32 ZBTB33 ZBTB34 ZBTB35 ZBTB37 ZBTB38 ZBTB39 ZBTB4 ZBTB40 ZBTB41 ZBTB43 ZBTB44 ZBTB45 ZBTB46 ZBTB47 ZBTB48 ZBTB49 ZBTB5 ZBTB6 ZBTB7A ZBTB7B ZBTB7C ZBTB9 ZC3H10 ZC3H11A ZC3H13 ZC3H14 ZC3H15 ZC3H18 ZC3H3 ZC3H4 ZC3H6 ZC3H7A ZC3H7B ZC3H8 ZC3HAV1 ZDHHC11 ZDHHC19 ZEB1 ZEB2 ZFAT ZFHX2 ZFHX3 ZFHX4 ZFP1 ZFP14 ZFP2 ZFP28 ZFP3 ZFP30 ZFP36 ZFP36L1 ZFP36L2 ZFP37 ZFP41 ZFP42 ZFP57 ZFP62 ZFP64 ZFP69 ZFP69B ZFP82 ZFP91 ZFP92 ZFPM1 ZFPM2 ZFR ZFR2 ZFX ZFY ZFYVE26 ZGPAT ZHX1 ZHX2 ZHX3 ZIC1 ZIC2 ZIC3 ZIC4 ZIC5 ZIK1 ZIM2 ZIM3 ZKSCAN1 ZKSCAN2 ZKSCAN3 ZKSCAN4 ZKSCAN5 ZKSCAN7 ZKSCAN8 ZMAT1 ZMAT2 ZMAT3 ZMAT4 ZMAT5 ZNF10 ZNF100 ZNF101 ZNF106 ZNF107 ZNF112 ZNF114 ZNF117 ZNF12 ZNF121 ZNF124 ZNF132 ZNF133 ZNF134 ZNF135 ZNF136 ZNF138 ZNF14 ZNF140 ZNF141 ZNF142 ZNF143 ZNF146 ZNF148 ZNF154 ZNF155 ZNF157 ZNF16 ZNF160 ZNF165 ZNF169 ZNF17 ZNF174 ZNF175 ZNF177 ZNF18 ZNF180 ZNF181 ZNF182 ZNF184 ZNF189 ZNF19 ZNF195 ZNF197 ZNF2 ZNF20 ZNF200 ZNF202 ZNF205 ZNF207 ZNF208 ZNF211 ZNF212 ZNF213 ZNF214 ZNF215 ZNF217 ZNF219 ZNF22 ZNF221 ZNF222 ZNF223 ZNF224 ZNF225 ZNF226 ZNF227 ZNF229 ZNF23 ZNF230 ZNF232 ZNF233 ZNF234 ZNF235 ZNF236 ZNF239 ZNF24 ZNF248 ZNF25 ZNF250 ZNF251 ZNF253 ZNF254 ZNF256 ZNF257 ZNF26 ZNF260 ZNF263 ZNF264 ZNF266 ZNF267 ZNF268 ZNF273 ZNF274 ZNF275 ZNF276 ZNF277 ZNF28 ZNF280A ZNF280B ZNF280C ZNF280D ZNF281 ZNF282 ZNF283 ZNF284 ZNF285 ZNF286A ZNF287 ZNF292 ZNF296 ZNF3 ZNF30 ZNF300 ZNF302 ZNF304 ZNF311 ZNF316 ZNF317 ZNF318 ZNF319 ZNF32 ZNF320 ZNF322 ZNF324 ZNF326 ZNF329 ZNF331 ZNF333 ZNF334 ZNF335 ZNF337 ZNF33A ZNF34 ZNF341 ZNF343 ZNF345 ZNF346 ZNF347 ZNF35 ZNF350 ZNF354A ZNF354B ZNF354C ZNF358 ZNF362 ZNF365 ZNF366 ZNF367 ZNF37A ZNF382 ZNF383 ZNF384 ZNF385A ZNF385B ZNF385C ZNF385D ZNF391 ZNF394 ZNF395 ZNF396 ZNF398 ZNF404 ZNF407 ZNF408 ZNF41 ZNF410 ZNF414 ZNF415 ZNF416 ZNF417 ZNF418 ZNF419 ZNF420 ZNF423 ZNF425 ZNF426 ZNF428 ZNF429 ZNF43 ZNF430 ZNF431 ZNF432 ZNF433 ZNF436 ZNF438 ZNF439 ZNF44 ZNF440 ZNF441 ZNF442 ZNF443 ZNF444 ZNF445 ZNF446 ZNF449 ZNF45 ZNF451 ZNF454 ZNF460 ZNF461 ZNF462 ZNF467 ZNF468 ZNF470 ZNF471 ZNF473 ZNF474 ZNF479 ZNF48 ZNF480 ZNF483 ZNF484 ZNF485 ZNF486 ZNF488 ZNF490 ZNF491 ZNF493 ZNF496 ZNF497 ZNF500 ZNF501 ZNF502 ZNF503 ZNF506 ZNF507 ZNF510 ZNF511 ZNF512 ZNF512B ZNF513 ZNF514 ZNF516 ZNF517 ZNF518A ZNF518B ZNF519 ZNF521 ZNF524 ZNF526 ZNF527 ZNF528 ZNF529 ZNF530 ZNF532 ZNF536 ZNF540 ZNF541 ZNF543 ZNF544 ZNF546 ZNF547 ZNF548 ZNF549 ZNF550 ZNF551 ZNF552 ZNF554 ZNF555 ZNF556 ZNF557 ZNF558 ZNF559 ZNF560 ZNF561 ZNF562 ZNF563 ZNF564 ZNF565 ZNF566 ZNF567 ZNF568 ZNF569 ZNF57 ZNF570 ZNF571 ZNF572 ZNF573 ZNF574 ZNF575 ZNF576 ZNF577 ZNF578 ZNF579 ZNF580 ZNF581 ZNF582 ZNF583 ZNF584 ZNF585A ZNF585B ZNF586 ZNF587 ZNF589 ZNF592 ZNF593 ZNF594 ZNF595 ZNF596 ZNF597 ZNF598 ZNF599 ZNF600 ZNF605 ZNF606 ZNF607 ZNF608 ZNF609 ZNF610 ZNF611 ZNF613 ZNF615 ZNF616 ZNF618 ZNF619 ZNF620 ZNF621 ZNF622 ZNF623 ZNF624 ZNF625 ZNF626 ZNF627 ZNF628 ZNF629 ZNF638 ZNF639 ZNF641 ZNF644 ZNF646 ZNF648 ZNF649 ZNF652 ZNF653 ZNF654 ZNF655 ZNF658 ZNF660 ZNF662 ZNF664 ZNF665 ZNF667 ZNF668 ZNF669 ZNF670 ZNF671 ZNF672 ZNF674 ZNF675 ZNF676 ZNF677 ZNF678 ZNF679 ZNF680 ZNF681 ZNF682 ZNF683 ZNF684 ZNF687 ZNF688 ZNF689 ZNF69 ZNF691 ZNF692 ZNF695 ZNF696 ZNF697 ZNF699 ZNF7 ZNF70 ZNF700 ZNF701 ZNF703 ZNF704 ZNF705A ZNF705D ZNF706 ZNF707 ZNF708 ZNF709 ZNF71 ZNF710 ZNF711 ZNF713 ZNF714 ZNF716 ZNF717 ZNF718 ZNF721 ZNF74 ZNF740 ZNF746 ZNF747 ZNF749 ZNF750 ZNF75A ZNF75D ZNF76 ZNF761 ZNF763 ZNF764 ZNF765 ZNF766 ZNF768 ZNF77 ZNF770 ZNF771 ZNF772 ZNF773 ZNF774 ZNF775 ZNF776 ZNF777 ZNF778 ZNF780A ZNF780B ZNF782 ZNF783 ZNF784 ZNF786 ZNF787 ZNF789 ZNF79 ZNF790 ZNF791 ZNF792 ZNF793 ZNF799 ZNF8 ZNF80 ZNF800 ZNF804A ZNF804B ZNF805 ZNF808 ZNF81 ZNF821 ZNF823 ZNF827 ZNF829 ZNF83 ZNF830 ZNF831 ZNF835 ZNF836 ZNF837 ZNF839 ZNF84 ZNF841 ZNF843 ZNF845 ZNF846 ZNF85 ZNF875 ZNF90 ZNF91 ZNF92 ZNF93 ZNF98 ZNF99 ZNFX1 ZRSR2 ZSCAN1 ZSCAN10 ZSCAN12 ZSCAN16 ZSCAN18 ZSCAN2 ZSCAN20 ZSCAN21 ZSCAN22 ZSCAN23 ZSCAN25 ZSCAN26 ZSCAN29 ZSCAN31 ZSCAN32 ZSCAN4 ZSCAN5A ZSCAN5B ZSCAN9 ZUP1 ZXDA ZXDB ZXDC ZZZ3

Column: NIHMS1649694-supplement-Table_S8.xlsx-Candidate_TFs_Signaling-Gene_id_prioritized_genes_from_trans-screen_are_highlighted_in_bold
Caption: and also per gene for each biological replicate through a standard pipeline (Figure S3B; **Table S8**)
Genes (97): ATF4 CREB1 CREB3 CREB3L1 CREB3L2 CREB3L3 CREB3L4 CREB5 EHF ELF1 ELF2 ELF3 ELF4 ELF5 ELK1 ELK3 ELK4 ERF ERG ETS1 ETS2 ETV1 ETV2 ETV3 ETV4 ETV5 ETV6 ETV7 FEV FLI1 FOS FOSB FOSL1 FOSL2 GABPA IRF1 IRF2 IRF3 IRF4 IRF5 IRF6 IRF7 IRF8 IRF9 JDP2 JUN JUNB JUND MAFF MAFG MAFK NFE2 NFE2L1 NFE2L2 NFE2L3 NFKB1 NFKB2 NR1D1 NR1D2 NR1H2 NR1H3 NR1H4 NR1I2 NR1I3 PPARA PPARD PPARG RARA RARB RARG REL RELA RELB RFX1 RFX2 RFX3 RFX4 RFX5 RFX6 RFX7 RORA RORB RORC SPDEF SPI1 SPIB SPIC STAT1 STAT2 STAT3 STAT4 STAT5A STAT5B STAT6 THRA THRB VDR
